Paper: PMC10029012
Gene lists read by software from the paper's tables and supplementary files (Rummagene). Names were converted to human gene symbols, whatever the organism studied; row order is not kept.

Column: media-4.xlsx-contrast_table_results-GENE
Caption: 5A (COX5A), and K292 of beta-actin-like protein 2 (ACTBL2) (Figure 1e-1f, Table S2, and **Table S3**)
Genes (1686): TCP1, ARPC5, MAGEA4, UBA6, CBX5, OSTF1, CSDE1, G3BP1, PRMT1, PSMC5, SLCO3A1, LYPLA2, FKBP4, ZNF343, NUFIP2, FEN1, ITPA, PRDM11, FEM1A, ATP5F1B, CENPF, ATP5MG, BZW1, BUB3, RPL34, HSPA5, CARS1, DAP3, RFC1, NOCT, TRMT112, ACAA1, TBCD, NAP1L1, RPL28, ZNF614, CRTC2, AACS, RPL27, LGALS1, ACLY, NUDT5, EHD2, RPL8, RPL35A, FLNA, UBA2, GFUS, DIABLO, RPL23A, TMED9, SUCLG1, FXR1, ATL3, MTOR, FARS2, OAT, ARID1A, DIAPH1, CKAP5, RIC8B, MPST, LRRC74A, CAVIN1, HSPB1, TENM1, DDX3Y, VCP, MNAT1, MTAP, DYNLT1, EPHA2, FER1L5, PRIM1, RTF2, BBX, ARPC1B, C1QBP, RPLP2, DCPS, SKP1, GRPEL1, TXNL4A, HPRT1, MTREX, NDUFA5, GIT2, VPS26A, WDR82, UBAC1, PPM1G, ILDR2, EXOSC2, EIF3J, RUVBL1, HYOU1, KDM6A, CPNE1, FBL, TFAM, HNRNPH2, RPS9, PARK7, RPS17, YWHAG, BYSL, MBNL1, DYRK3, DDX39B, TMOD3, SCD, TUBB4A, ATP8B4, GLO1, TUBB6, TIMM50, CSNK2B, ANXA2, RPS5, ABHD10, PKHD1L1, SMAD4, CYFIP1, APEX1, TIAL1, GRIN2C, KHDRBS1, GPBP1, FAU, HMOX1, AP2A2, SMARCE1, SSR4, CLCC1, SUPT5H, SON, TTC1, CNDP2, PTGES3, PDIA6, COPB1, DCLK3, ACTL6A, ABCB1, FAM50A, TMEM43, APOO, ILF2, RFX4, SF3B2, DTX4, HDHD5, PDCD11, HNRNPH3, TPM2, METAP1D, IDH1, RPN2, NIT2, AHCY, MYCBPAP, RPL6, WWTR1, RBM12B, GPS1, EIF2B2, DCAF15, FLNB, KTN1, RFC2, STEAP4, VARS1, YWHAB, DDX39A, TPM3, YWHAZ, PPIH, IL2RG, AK1, CDC123, PFDN5, ARMH1, PRSS54, OPA1, DDX3X, DYNC1LI1, RPS23, RHOC, ERP29, METTL16, STX7, PHPT1, NIPAL3, RAB13, MCM2, SHMT2, WNK1, HELZ2, TMA16, UQCRB, H2AX, MED21, HHIP, NDUFV2, TNIP3, ABCE1, TRIM28, ABCC4, KIAA0319L, ZNF280A, ATP5F1C, EIF3B, KRR1, EIF5A, ACOT7, IER3IP1, RAB10, HNRNPH1, PFDN4, UNK, ENOPH1, AKR1A1, EIF4E, ARHGDIA, PCDHA2, MCF2L2, UNC79, MFN2, RPS16, JUNB, HNRNPR, NCOR2, C5orf22, PTPRD, RPL7L1, ZC3HC1, PSMG3, CFL1, AIP, TUFM, GTPBP4, GTF3C5, C18orf32, KIF11, EBNA1BP2, ZNF593, TMEM165, ARMCX4, MFAP1, ARF6, ACTG1, PSMD13, SNRNP70, ZNF561, PNPLA6, ILKAP, RPL35, NCKAP1, PRPS2, ARPC5L, NF2, MRRF, VPS25, HMGB2, RPS3A, PREX1, NEK1, ZNF229, POFUT1, TSN, PRMT5, OGFOD1, PHLPP1, GPR156, SF3B5, ALDH3A2, GSTK1, U2AF2, MTMR7, SRSF9, GABRB1, UBE2I, MAST4, COX5A, SRP14, GABRA2, OXCT1, RPL22, PDIA3, CNN2, ATOX1, DARS1, RBM38, SRP72, NUDCD2, EIF5B, PTP4A2, TCOF1, NT5C2, SLC25A5, LPCAT1, RPS24, SNTB2, PARP14, MAPK9, ALDH1A1, PSAT1, ELOC, NOL7, N4BP2, TRAPPC4, NDUFA9, SNX3, SPR, HNF4A, GOSR2, TUBB2A, ZNF644, RAP1GDS1, RPL13, SCN10A, HUS1, TMEM205, NAXE, FUBP3, H3C1, MTUS1, ERCC6L, SLC3A2, VAT1, PFN2, SPC24, MCFD2, DCT, EMD, STRAP, SF1, RPL17, TTLL11, PFDN1, PABPC4L, PRPF8, SLC4A1AP, CFAP46, CSNK2A1, VASP, RPL24, TDRKH, HARS1, CHORDC1, INTS9, GET3, ANP32E, CLTA, CLIC1, EXOSC1, GPI, PQBP1, LUC7L3, POLDIP2, DLEC1, PDIA5, LMNB2, SEC22B, NAP1L4, RAB1A, PRPF19, MYF6, JAGN1, PRPF31, GSTM3, RPS14, MKI67, COTL1, EPS15, KPNA4, POMP, TRAPPC2L, DUT, TMED4, CCAR1, GNL1, SDHA, GNPNAT1, LAMTOR1, BLVRA, RPS10, ATP6V1C1, SYNCRIP, EDC4, ZNF638, MRPL58, PITPNA, MRPS7, PIN1, NDUFB11, ICAM3, GNPDA1, BAG4, SERBP1, CKS1B, DTYMK, EPS15L1, WDR48, GBA1, PADI2, NPM1, RPL10A, SH3BP1, PARG, DDX1, NAA10, TIGAR, H1-10, CPT1B, ACP1, RAB12, ACTR3, USP38, USO1, XIRP1, ERH, ATP5PO, PSMB3, AIMP1, XRCC6, EEF1E1, DCUN1D4, EEF1B2, SNRPE, CALR, CHD8, PIN4, FUBP1, VPS53, PRKCZ, FSCN1, RBM12, ANXA1, DNAJB11, RAB35, ABCD1, AIMP2, MACF1, PNPO, RPS4X, DEGS1, SMARCC1, COPZ1, TOR3A, LRPPRC, CAPRIN2, TMX3, CCT7, RPL38, MYLK2, NCAPD2, ASNS, ARCN1, G3BP2, PGM1, EMC2, MRPL45, PSMA7, ACSL6, ACTN4, TES, RAB5C, MRPS24, EEF2, PTRHD1, ZNF623, SLC25A3, SMC2, ISCU, RPS19, ACAT1, CAPN1, HELZ, NCBP2, MS4A1, BCAS2, DCDC1, PLPBP, MRPL3, PDRG1, SNX6, LRRK1, ALYREF, MYH9, UQCC1, SUB1, TWF1, EIF4A3, MBOAT7, CHTOP, SRM, RPS7, HDAC1, CRYZ, GCC2, PACSIN2, SET, BROX, PSMD8, PRKDC, LMNA, SMAGP, HOOK3, MCM4, IRF2BP2, SMN1, ACTR2, PDPR, YKT6, TIGD4, PRRC1, TXNDC5, ADK, MTPN, SVEP1, PLS3, UBE2D3, NDUFS3, OCLN, ZNF385D, COX7C, PXDNL, ZC3H11A, DDX17, TNPO1, TSSK4, LARS1, SAP18, PSMC2, KCNIP2, UBE2R2, CPSF6, UQCRH, RPL18A, TAPBP, MED20, CTTN, NPLOC4, MGMT, COMT, RBBP7, G6PD, PPIB, TMED10, EIF4A1, AASDHPPT, MYO6, WDR12, SYNE2, HCCS, PSMD7, PTPA, HNRNPC, SRRT, TALDO1, NUDT21, MSN, EIF4H, MRPS9, PSMD11, CCDC6, SUPV3L1, TPI1, POTEF, RHOB, GGNBP2, IDE, BCCIP, CCDC175, FASN, WBP11, PEF1, BLTP1, CS, ZFP36L1, PPIF, RFC4, CWC27, PTPRF, CNP, EDRF1, RPS18, AHSA1, EEF1G, KRT75, CAPZB, CAV1, SERPINH1, COA3, KPNB1, SLC25A1, YBX1, ARMH3, YARS2, PGP, S100A10, PRPF4, MSH6, DHX8, CYB5B, LTA4H, NUP107, NDUFA3, MRPS11, KRTCAP2, PPA1, HMOX2, DYNC1I2, HADHA, SNRPC, FAF2, AP1B1, CDC42BPA, KARS1, HSCB, EIF1, ALDOA, ITPKB, GOLGA4, USP5, GANAB, DUOXA2, CISD1, PSMB5, MYCBP2, HNRNPU, COXFA4, SMUG1, OSTC, TUBB4B, PSMC4, SRSF1, DCTN2, SEC62, EIF3K, ACTN1, OTUB1, EIF4G1, REV3L, FUNDC1, AP1G1, PEPD, PTGES2, PSMB4, KLHL5, RPL37, SLC25A6, ZBTB21, EIF4A2, OTULINL, NYNRIN, CRIP2, ANGEL1, TIMM9, SND1, ZNF451, SAP30BP, CCT4, ZMAT2, UCHL1, CASP2, UBA1, MAPT, ILF3, GAPDH, RPS6, RPL27A, ATAD1, CBX1, DIMT1, TFB1M, CPAP, DNAJC22, MTHFD1, TOR1AIP1, DDX21, ATIC, CCNB1, RPLP0, NIPSNAP2, GART, KIF4A, SNX27, TKFC, ARFIP1, UNC5C, PGRMC2, CHMP6, MDH1, MAPK3, TRIM25, PARP12, SGTA, YWHAH, PRPS1, CLSPN, RPS12, RBM7, ETFB, NDUFS1, SHROOM4, SERPINI2, PAK2, PPEF1, NUDC, NCAPH, ZNF541, PPP2R1A, CACNA2D2, ASH1L, RAB1B, RHOG, CAPZA2, SQSTM1, MYL6, RHEB, PGAM1, RAB2A, TAF15, GSR, INA, SYNJ1, IARS2, FECH, CSNK2A2, MRPL40, PTPRQ, PYCR1, MAPK1, COPS2, COQ3, PSMD6, CCT5, TOMM22, CMBL, RAB21, ARMC10, RABEP1, EIF3E, CAPZA1, ZNRD2, PDIA4, RBM48, RAB11B, ACP6, SSR3, CNGA1, GLRX5, PLXNA4, EEF1A2, PDLIM1, DHX15, GTF3C2, DNAJA1, NDUFAB1, HMGB3, PSMG1, FAM184A, ALG5, SSU72, STIP1, TARDBP, PRDX4, CFL2, UAP1, RPL7, AHNAK2, RPS25, SLC25A24, NUP155, STT3B, HNRNPL, HSPA8, TOR1AIP2, MYBBP1A, ZSCAN29, MYPN, NUTF2, AGPS, RCC2, PSMD2, RPA3, ISY1, MVB12B, RPL4, FUS, TBXA2R, SNRPD1, CCT8, RACGAP1, HNRNPK, TXN, PSMA4, SLC22A2, SNRNP200, HSPE1, CLIP1, PSMC6, COPS3, PAPSS2, PGK1, PTPRB, PSMB2, FKBP14, DNM3, CSTF3, H4C1, HSP90AB1, ACAP2, PSMA2, GLUD1, SRP68, ESD, ACACB, MRPS2, TXNDC12, RBMX, AP2B1, TANC1, UQCRC2, SKIC2, USP19, SF3B6, OGDH, GOLGA1, RMDN3, RAN, PEBP1, TLN1, ADSS2, PHB1, BTAF1, TRAP1, CYB5R1, DLD, VPS18, GABRG1, KIAA1210, RPL29, RBM14, TRA2B, CMC1, IDH2, SF3B4, GMEB2, COPE, SEC24C, NASP, GRSF1, DNM1L, YWHAE, FKBP10, PCBP2, FCF1, RTRAF, AK2, TFRC, ZNF761, OAS1, F8, ACTB, RBM24, COL22A1, APRT, LDHB, GJC1, ERGIC3, BUD31, PPP4R1, NDUFV3, CLIC5, CSRP2, CORO1C, IL20RA, PITRM1, RPL11, PAICS, MRPS10, SPCS2, MACROH2A1, COX4I1, SEPSECS, HSD17B12, PSMA1, GCSH, NAMPT, STX6, UBE2A, ETFA, CBLL1, XRCC1, IFT25, MINDY4, MTO1, RMDN1, MIF, SETX, PTBP1, TP53RK, SLC12A7, ADAR, OSGEPL1, IL1B, DALRD3, GTF2F2, PRPF6, NADK2, MAPRE1, MAP4, TRIM26, RPS15A, DDB1, CFAP57, RACK1, ACOT13, ZNF432, EFTUD2, RUVBL2, ARHGEF7, ELAVL1, BEGAIN, CPSF7, NELFA, DDOST, EIF2B1, CDK2AP2, PHB2, SEC14L1, HEBP1, GSTP1, SSRP1, ERP44, MRPS23, PSMD4, CLPX, PDHA1, NPM3, ABRACL, GTF2I, UMPS, HSDL2, MYH15, DARS2, CPLANE1, TMEM145, ABCA12, OCIAD1, PSMC1, CDC37, PHF5A, JAK2, ACBD3, SPTBN1, CLTC, ADGRB3, CEP120, CADPS2, ACTR1A, PLS1, DAZAP1, CBR1, UCK2, KCNB1, ERG28, GRAMD2B, KIAA1958, COPB2, CDC5L, CCT2, PAK1IP1, LMAN1, TPD52L2, SYT17, CDC73, PPID, HSPA4, ACOX1, VDAC3, UBE2N, GRHPR, BTF3, MAD2L1BP, UBE2S, COASY, HNRNPM, AP3B1, RPLP1, ALDH1A3, ANP32A, SFPQ, MYCL, SARNP, ATP5MK, PCBP1, RHNO1, SYAP1, DHX9, SLC1A5, PRDX3, ZYX, GLS, VPS4B, TGIF1, TARS2, ACADVL, BBS7, RPS11, NABP2, HNRNPA3, NPHP1, BCKDK, CISD3, CANX, MDH2, WDR77, MCM3, ACOT9, FKBP5, VCL, CER1, POR, CYP26A1, NSD3, RARS1, TPT1, RP1, HNRNPDL, NDUFA7, SH3BGRL3, CHERP, BLVRB, ECI2, SNX12, RPS26, CIP2A, SORBS1, TOR1A, SNRPD3, ARPC3, COPS7A, PPM1F, DHRS7, NSUN2, YARS1, SF3B1, TBCB, WDFY4, PMPCB, C12orf56, LY75, UBE2L3, AP1S1, FTL, SPATS2, SMAD3, VAPA, UBR2, ADRM1, POLDIP3, TRIP13, SCP2, TSLIG3A, EIF3M, ADGRG1, CALU, CEP162, CDK5RAP3, ENO3, CMAS, TOMM20, TPM4, EWSR1, VAMP7, PACSIN3, IREB2, S100A6, SFXN1, RPL7A, SGK1, ARHGEF11, DDX42, GPRASP1, EIF2S2, TBP, GNG8, EIF2A, NINL, NCBP1, RFX6, DYNLL2, ENY2, HIPK1, PTRH2, LRATD1, NONO, SDHAF2, USF3, MED4, COPS8, DYNLL1, CPNE3, MYBPC3, BLOC1S2, RCN2, GNB1, MMS19, UBE2K, PFDN2, SHANK3, LRRFIP1, FABP5, MYOF, SRPK1, CACYBP, CCDC60, ERAP1, OGA, FMN2, ST13, SNRPB2, NUCLEOLIN, NMT1, POLR3B, MRTO4, HK1, MYL6B, PPP6C, UBE2C, CARHSP1, MC2R, SPTAN1, DUSP3, WWP1, CAPN14, MAP1B, QRSL1, PRKAR1A, LPP, PPIAL4C, PM20D2, SRSF3, RPS13, BCOR, ACO2, SCFD1, HINT1, PDCL, SUCLA2, IDH3B, TSNAX, DEK, SNAP29, RDH11, ATP1B3, STK17B, EIF3G, UFM1, ANO10, MTR, SDF4, PDCD10, THOC7, RAC1, PRDM15, LRRC59, IPO5, PLIN3, RTTN, MRPL13, RPP14, ASPH, CREB3L1, PGAM5, ARF5, DEUP1, SMU1, GOLPH3, HP1BP3, RECQL, TADA3, TAS2R46, LIMA1, HCAR1, DDAH2, KNL1, GSTO1, PUS7, ACAA2, RPS2, PDE4B, ARL8B, SUCLG2, ALDH18A1, RNASEH2A, TARS1, SGIP1, CDC42, PDGFRA, ABHD11, POLR2L, CORO1B, RPL12, FRG1, PNN, PHGDH, FIP1L1, IFI35, GCN1, POLR2I, ZNF347, NUCB1, TECR, PHKB, TIMCC, RPP40, MLIP, EIF3I, HYCC2, ECH1, HSPA9, RPL23, HSP90AA1, P4HB, NUDCD3, COG4, DIXDC1, VAPB, INTS3, ATL2, CMPK1, RPS8, MMAA, POLR2E, TCEAL5, MTHFD2, EIF1B, EPB41L1, MEAK7, KCNK12, NSDHL, PSMD12, CCT3, WASHC2C, KIT, RAB11A, RPL18, COMMD6, GGCT, ATP5PF, PDE8B, PLEKHA5, TTN, AIFM1, FKBP8, PAFAH1B3, ATG4B, ATR, FBLN2, SART1, NR2C2AP, ANXA5, MGA, FASTKD4, HSPD1, MYO1C, ACAT2, NOD1, PNP, NACA, DNAH12, USP14, CNKSR2, EEF1D, COPS4, TXNDC9, CYB5R3, SSBP1, GPX3, EEF1A1, RAD21, CAP1, PNPT1, UBE2F, CLIC4, PPP2R5C, FH, RPL15, TUBA1C, GSPT1, SMG6, TPD52, ALDOC, LYPLAL1, CXCL9, LASP1, NAA50, MAT2A, SOAT1, LRP2BP, MRPS18B, CYP24A1, CD9, SVIL, UQCRC1, AFG3L2, ECHDC1, TLR3, COL6A5, EGF, CISD2, SRP9, PXN, LLPH, RPL9, VWA3B, CAND1, CAMK1D, RPN1, ATXN2L, HEATR5A, TXNL1, GGPS1, RPL36, ALDH1B1, CTPS1, SF3A3, PSME3, PDHX, ATP5F1D, RPL13A, MTX2, UBL4A, HNRNPD, NQO1, KLHL21, PSMD10, RPL26, PA2G4, RPL3, DNAJC3, L3MBTL3, RANGAP1, CLPB, ATP5PB, PCDH17, TXNDC17, SPATS1, AP3S1, RFT1, RPL10, CHMP5, ERLIN2, ARPC4, COMMD9, RPL19, HIBADH, UBE2D2, DNAJB4, H3C15, SYN3, MYL12B, VPS35, EIF2S3, HSD17B4, GRN, NNMT, XRCC5, HSPH1, PDE6C, VPS29, GOT2, ZNF497, TIPRL, COX5B, RPS20, RALY, GOSR1, SNU13, HMBS, API5, PSME2, CIB2, NUP58, LANCL1, SNRPD2, LRRC20, CFAP43, MATR3, PLOD3, PDCD6IP, IGF2BP3, ENO1, ANAPC7, NCAM2, PSMA5, CCND1, ABCF2, CCDC47, ABHD14B, GAD1, NAA15, VPS16, TAGLN2, XPO1, ATP5PD, GPX8, RNPEP, ANXA6, SUMF2, EPRS1, DAD1, ESYT1, FSIP2, HADHB, ACAD10, NIP7, CSE1L, AUP1, PDCD6, WDR1, PCNA, COL13A1, ABCC8, AHNAK, RSL1D1, RBM25, DDX31, BET1, ABCF1, CUL4A, HMGB1, LNPEP, SUPT20HL2, HM13, KHSRP, MCM5, SPARCL1, ADH5, CNTLN, KGD4, RPL37A, TTI1, PRDX1, TPST2, NIFK, SUGT1, ACTBL2, ELAC2, NDUFAF2, RPSA, HNRNPA0, GDI2, DOCK1, LDHA, PFN1, NOP14, HSP90B1, RPL31, RPL30, ANP32B, AP1M1, SENP1, LPIN3, AKR7A2, MROH2B, RAB14, GMPPA, CMC2, DSTN, VPS13C, HDDC2, PYCR2, COPA, DDT, KIF13B, TRIP11, TTC7A, PSMA6, ZNF268, CBX3, PSMB1, TGOLN2, TMED2, HDAC2, TM9SF4, SEPHS1, CTNNA1, PRB3, DNAH10, RAB7A, DDX18, CD2AP, MRPS27, RTCB, HNRNPF, SLC15A1, RAB4A, PTBP3, TCERG1, PDAP1, NUP93, TOP2B, PCNX1, STK26, SAR1A, TUBB, TAP1, WDR74, VIM, CAPNS1, TOMM40, RHOA, BOLL, FLII, HDAC5, SNRPA1, RPA1, PLEC, HNRNPA2B1, KPNA2, AIRIM, MGAT4A, SIRT5, CSTB, NPEPPS, PHF6, KIF7, TK1, ANXA11, MCCC2, GLOD4, C12orf57, HNRNPA1, CCT6A, SEMA4A, IQGAP1, NARS1, RPS3, NT5DC1, DYNC1H1, PPIA, DDX5, HSD17B10, MYO15A, SRI, HBA1, CYRIB, CAST, PARP1, NUDT9, SBDS, PUF60, ARL1, EMG1, MOB1A, MYL7, PYCR3, SH3BP4, ARHGAP10, AP2A1, TATDN1, AKR1B1, SNRPA, BRI3BP, RANBP1, NBN, EIF2S1, FBXO30, KYNU, PRDX5, TRMT10C, RPS21, RPL5, LMNB1, EPG5, DNAH14, PSMD3, PITPNB, SLC17A7, AFAP1, CYLC2, ERAP2, IMPDH2, HMGCL, ZC2HC1A, HADH, DNAJA2, GLRX3, CHRNA3, HNRNPAB, ATF1, TTC4, PGLS, CHRNG, SF3A1, IDH3A, RBM39, FIS1, PSMC3, CDK1, CCAR2, EHD1, TOMM34, ADPGK, RPL21, DPP10, GET4, ID1, MRPL11, PCLO, VDAC2, EMC4, RPIA, KIF5B, DBNL, CAGE1, CXADR, GPRIN1, ST8SIA2, B2M, PPIE, NUP50, MBLAC2, PMVK, DDX6, PRSS12, NHLRC1, MCM6, HCFC1, NOP53, TXNRD1, PGRMC1, YWHAQ, APOOL, ASAH2, EIF3F, ITGAE, BANF1, STX5, DECR1, CSRP1, TMPO, TACO1, PABPC1, FASLG, AGPAT4, SIRT1, COXFA4L3, COX6B1, PFKP, MVP, SNAPIN, BAG2, VTA1, TCTN2, ACTR10, RFC3, RBM17, PGD, GMPS, MTHFD1L, POLA2, TEX14, SYNPO, PKM, SCML2, TUBB3, SCAMP3, CUL3, TBC1D31, NHLRC2, EIF5, PPA2, VDAC1, RPS15, TACC3, SPCS3, PRKACA, EIF3L, FAM114A1

Column: media-4.xlsx-Sheet1-GENE
Caption: 5A (COX5A), and K292 of beta-actin-like protein 2 (ACTBL2) (Figure 1e-1f, Table S2, and **Table S3**)
Genes (495): SHMT2, HNRNPD, RPS17, CBX3, PPIH, PRPS1, RPL18, PMVK, DIMT1, FKBP4, CSNK2A1, ADAR, P4HB, RPS10, MDH1, STRAP, PGLS, FLNB, PRDX5, ARHGDIA, GOT2, RPS6, RPN1, NQO1, COXFA4L3, ERAP2, TPI1, HCCS, HADHA, RPS3, COX5A, FUS, SNU13, RPS13, RPL9, GRHPR, FABP5, RBBP7, TPD52, TARDBP, DBNL, DDX21, SNRPE, RPL27A, XRCC5, ACTBL2, MATR3, CARHSP1, EEF1A2, EIF1, EIF2S1, RACK1, YWHAH, TENM1, PCNA, WDR1, RPS7, CCT8, IDH2, G3BP1, PRKDC, HADHB, CCT4, HSP90B1, PSMA2, CCT7, YARS2, HSP90AB1, CALU, ANP32B, ATP5F1D, EEF2, STIP1, MDH2, SPCS3, PRPF19, SERBP1, HSPA4, YARS1, HSD17B4, ELAVL1, TRIM28, RPS12, GLUD1, TWF1, SRP14, CS, HSPB1, EIF4A3, BBX, MGMT, ATP5F1C, COTL1, CTTN, VAPA, CANX, TRA2B, NACA, SYNCRIP, MAGEA4, RPL31, NUCLEOLIN, ACAA2, TUFM, PPIA, APRT, GCSH, NUTF2, CNN2, RPL22, HSD17B10, TXNDC17, PLS3, AKR1B1, MYH9, YWHAZ, GTF3C2, COX6B1, RPL18A, PDIA3, TXNRD1, TUBB, CLTC, MKI67, ACTN1, PGAM1, RAC1, PSMD11, LMNA, ACO2, ADH5, SFPQ, SNRPD3, RPS4X, MIF, ACOT13, PABPC1, CDC42, PEBP1, ENO1, RMDN1, FH, PLS1, C5orf22, RTRAF, EEF1B2, YWHAB, OTUB1, DYNLL2, CLIC1, CBR1, ACADVL, EEF1D, DDX18, ATIC, SNRPB2, RPLP1, FBL, RPL30, HMGB1, SNRPD2, ETFA, GANAB, SRSF9, ETFB, CYB5R3, IMPDH2, CLIC4, TCP1, GMPS, KHSRP, CRIP2, RAN, FSCN1, EIF4A1, ERP29, TXNL1, TMEM205, PSMA4, BET1, HNRNPC, AHNAK, ALDOC, EIF4E, VTA1, SF3A3, RPSA, FKBP5, NIP7, HINT1, ABHD11, HMGB3, GTPBP4, PSMC1, HNRNPL, CORO1C, RPA3, RPL11, TXNDC12, CPSF6, SF3B1, PIN1, EIF4A2, PA2G4, COPS2, MTHFD1, HBA1, GSTP1, NDUFAF2, FAU, SEC62, SKP1, SRP9, PTRH2, MYF6, SF3B6, SEC22B, TRIM25, RPL38, RPL17, COXFA4, MAP1B, TFAM, HNRNPA3, DDX42, DDT, FSIP2, DAD1, RPS16, AIMP1, MACROH2A1, RPS18, RPL7A, RPL27, UBE2I, EIF2B2, PSAT1, GDI2, NCBP2, PFKP, LASP1, ATP5PO, PDIA6, LRRC59, NAMPT, BZW1, NUDCD2, RPS9, PFN1, SQSTM1, ERLIN2, MBOAT7, ANXA1, IDH3B, LDHA, FAF2, RPL10, NAA50, ANP32A, ACOT7, TPM4, COPB2, BUD31, TAGLN2, HSPA9, MYO6, PLEC, COA3, UQCRB, EBNA1BP2, SLC25A5, NDUFA7, FKBP8, HNRNPM, MSN, ALDH1A1, GAPDH, ATP5PD, COX5B, HMOX1, DDX39B, FUBP1, SUB1, FASN, VCL, EIF3J, SPC24, RPL13, MAPRE1, ACTR2, FLNA, CAPZB, B2M, RPS15A, EEF1G, DARS1, SSBP1, RAB14, CDC123, CCT5, GLRX3, DYNC1H1, CCT3, DYNLL1, PDHA1, HPRT1, SRI, HNRNPR, GPI, PPA1, HNRNPA0, RPL23, RPL19, IFT25, PGRMC1, HNRNPA2B1, RPS25, PGRMC2, RPL5, NONO, HDAC2, ALYREF, RPL6, RPL24, TRAPPC2L, VPS26A, USO1, HNRNPU, HNRNPA1, PGK1, EEF1A1, HSP90AA1, RPL3, RPS23, PRKCZ, S100A10, RPL23A, RPL29, ELOC, H4C1, MAT2A, ALDH18A1, EIF3E, MTPN, UBE2L3, SPCS2, RPS14, ANXA2, RPLP0, HNRNPH2, ARPC4, PRDX3, HSD17B12, SMARCE1, HNRNPAB, AHCY, HNRNPDL, LGALS1, CDK1, KPNB1, EIF3I, ARPC5L, EIF5A, PACSIN2, CCT2, PTGES3, PSMB3, MYL6, RPL36, FTL, RFX6, PYCR2, SNRNP70, PTBP1, TMED10, RAB4A, AP3S1, CLTA, PRDX1, POLDIP3, INA, NDUFAB1, CNP, DEK, VDAC2, CSDE1, ACTN4, TRMT112, UBE2C, LRPPRC, CAP1, RAB2A, PSMA6, U2AF2, NUDC, TPT1, PSMB1, DNAJB11, PSMA1, CSTB, CFAP46, UCHL1, ANXA5, CHMP5, NAA15, PPIF, ABHD14B, RPL10A, ATP5MG, RAB13, GSTO1, ILF2, DDX5, RPS21, HNRNPH1, CFL1, PQBP1, LLPH, MCM3, NPM1, DDX17, SPATS2, EPRS1, DHX9, RPS20, SLC25A6, PKM, ATP5PF, DDX39A, PAICS, TPD52L2, PDLIM1, LDHB, RPS19, TOMM22, HNRNPH3, RPL37A, COMT, SCD, ISCU, NADK2, S100A6, YWHAE, CAPZA1, ACTR1A, RPL4, COX4I1, PRDX4, DUT, PSMC2, RPS8, RPS3A, DAP3, RPS24, HIBADH, PRMT1, CISD2, CRTC2, NARS1, ALDOA, RARS1, NIT2, SSR3, CMPK1, DSTN, TPM2, TBCB, YWHAQ, VIM, SMARCC1, BLVRA, HMGB2, FXR1, RBMX, VCP, HNRNPF, IGF2BP3, PHF5A, HNRNPK, RPS2, SERPINH1, HSPD1, SRPK1, PPIB, IDH1, PHB2, CMC2, HSPA8, CBX1, NT5DC1, NSUN2, RPL13A, SSR4, ECI2, IQGAP1

Column: media-3.xlsx-Sheet1-GENE
Caption: c oxidase subunit 5A (COX5A), and K292 of beta-actin-like protein 2 (ACTBL2) (Figure 1e-1f, **Table S2**)
Genes (1548): TRMT1L, DDX20, FUBP1, EXOSC10, GULP1, FARP1, WAPL, RPL8, MGST3, SMYD3, ZFR, THOC3, LGALS1, SKIC2, LSM14A, QKI, U2AF1, BUB1, TIMCC, THUMPD3, RPL18, PDE4DIP, PRDX1, EGFR, SART1, GCAT, EIF4G1, NR3C1, NANP, GEMIN7, CISD2, TYMS, NFKBIL1, HJURP, SEC22A, KARS1, HMG20B, RPS11, RUVBL1, RABL3, NUP160, POLR1H, FXR2, RBM42, AKAP11, PFKL, AHDC1, PRPF19, C9orf78, ARF1, BCL2L13, SLC25A15, EEF2, SNRNP25, PSMA7, LANCL2, VIRMA, RPS16, CSTF3, LMF2, ERI3, SRPRA, ATP5PO, CDC27, PRPF31, GSTZ1, PDIA4, BUB3, RBPJ, YWHAQ, TDP2, FTO, ADGRL2, RMND5B, EEFSEC, TECR, HNRNPU, SHMT1, ETFA, IFIT3, ELP2, MCCC2, ATXN2L, NFIB, TAGLN2, SENP3, FANCG, MRM2, ZNF839, PSMB5, TLE5, PTBP3, NEDD4L, MAP1B, COPS2, THOC2, SHMT2, FASTKD4, EIF4E, GGPS1, UBR7, SMARCB1, KIF1A, DNM2, PQBP1, OSBPL9, DPF1, DECR2, DDX21, PHF5A, SRSF7, SOAT1, U2AF2, EMC4, GSTK1, NUTF2, DHX15, CMAS, SMC3, USP13, NDUFS7, LIN7C, ILK, INPP5K, XPO5, RPS5, RAN, GOLGA3, MVD, FNBP1, HSD17B11, DCK, RPP21, INTS13, GSK3B, MMAA, BOP1, RNASEH2B, NOC2L, AHNAK, ATIC, USO1, PPOX, DUT, FAM114A2, USP10, SF3A3, SUGT1, INTS3, IMPDH2, NSUN5, CFL1, MED10, IAH1, HUWE1, STAT1, RAD52, NTMT1, MCAT, MED19, NDRG3, PTPN13, ESS2, PPP1R10, PCMT1, MED15, HSPH1, MMS19, G6PD, ZDHHC4, RIF1, MFN1, DHRS7, CNBP, WWTR1, RPN1, CBX4, STRIP1, MAVS, FLYWCH2, HERC4, ABCF2, CCDC91, YARS2, VAT1, LMNA, PKM, PMVK, ETS1, UGDH, CPOX, KIF2C, COG6, MAPK3, FHL2, RHOF, GRWD1, HNRNPA1, YBEY, POTEJ, ECHS1, ICE2, ANKLE2, RRP9, SAMHD1, PPP4R2, MIS12, SLC66A3, PFKFB3, XRN2, FLNB, DUSP22, PYCR1, RNF213, NR0B1, DDX56, NOSIP, NIP7, MYD88, TRAPPC5, GRB2, ELAC2, MSH2, PSME3, TRIM47, MAT2A, ALKBH5, YES1, TIAL1, ABCF1, PURB, NIFK, AMPD2, SPTLC1, CLIC1, TACO1, ARMC8, TMOD3, ZW10, NAMPT, RPL3, ANAPC16, SNRPE, NEDD4, HPS6, POLDIP3, TPM4, EMG1, VPS4B, NSMCE3, HSPA9, PITRM1, AUP1, IARS1, PMS2, SMC4, GNB1, RANGAP1, ADH5, PPP1R9B, VPS13C, C5orf24, METTL16, NFYB, RPL22, SF3B3, ERCC3, SHCBP1, SH3GL1, CNOT9, NUP107, ZFC3H1, MYOF, MYL6, RPL18A, DUSP12, TEAD4, DDX41, WDR36, FOXK1, EIPR1, SDHA, EDC3, GRSF1, NUP155, ASNS, MBD2, TAF7, TARS1, TM9SF3, MIF, FSCN1, ARHGAP4, PSMD14, NVL, NHLRC2, TRPV2, AARS2, WDR77, SRI, PSMD9, HDHD5, HARS2, HSDL1, LARS1, MRPS11, SHC1, ABCA2, PAFAH1B3, MINDY1, SAR1A, PCMTD2, AHNAK2, GBF1, CBX8, VPS51, DRG2, BAK1, POLA1, PSMD7, PLK1, SLC25A3, ERAL1, CAST, LRRC59, GRHPR, MRPS18C, TPI1, PEPD, SRP9, MSH6, KPNA6, UBXN4, ISCU, TRIP13, WDR26, TDRKH, CDK9, EIF4A1, PDIA3, DPYSL2, ACTN4, SYAP1, COMT, RBM14, MRPL54, RARS2, TIMELESS, GTF3C6, DOHH, CNP, SERBP1, UBE4A, LPCAT1, NUDT16L1, ZNRD2, UFL1, NR4A1, RECQL, POLE2, DDX60L, AK6, SND1, KANSL3, OXA1L, UCK2, EPHX1, RBM27, VPS28, FAM120A, RBM33, S100A10, ASL, PPP2R1A, ACP6, ACAA2, TNRC6B, CD2BP2, SUPT5H, ARFRP1, ATG9A, CHERP, ELOB, APRT, PGAM1, NEK7, LACTB2, NCAPD2, DPM3, SGK1, PHKA2, DDX52, MAP2K4, RPS6, CTTN, H3C15, INTS10, ZNF280C, POLR2G, PRRC2A, TRIM27, MAPK1, SIRAL1, HNRNPH2, COPG2, PRIM2, LDHB, MAP1S, EIF3E, NHP2, TWF2, RUFY1, MTAP, NACC1, FXR1, RAB11FIP1, KIF2A, FN3K, PCK2, EIF2S3, STAT3, MYO1C, FLNA, APOBEC3C, KTN1, SNX6, TKT, SLC25A24, CSTF2, HMGB1, TGM2, RPL7, CHRAC1, ACTR3, NUDCD2, NCAPD3, MVP, RIOX1, CNOT1, SFPQ, FKBP8, ARF5, PRRC2C, MTHFD2, ATOX1, DNAJC21, PRDX4, CPSF3, EIF6, VKORC1, PSMD1, RPS25, STK24, CTNND1, PSMA4, PUM1, MDN1, SLFN11, HMOX2, DYNC1H1, IDH3G, EIF2AK2, HS1BP3, VASP, INO80E, TRA2B, VAPA, MSRB3, RAD21, AAAS, GOPC, NFIX, RPL27A, R3HDM4, PFKP, PNPLA6, NTPCR, PLEKHA2, UBE2E2, IFIT5, HNRNPK, OLA1, PRKAB1, ASPM, HSPBP1, CLUH, DCTN2, PRDX6, RASA1, CAP1, SPR, RNF114, FNBP1L, TRIP12, SF1, NUP35, MAPRE1, LAP3, RPRD1A, DPH6, TBC1D13, RPLP1, PRKCI, GMPPB, TERF1, SEC24C, SPG21, ACTB, STN1, MAEA, ANAPC7, RRP1B, SPECC1L, ATXN7L3B, UBA6, NIPBL, GLO1, AKAP8, UBAP1, OPA1, RPS23, UBE2Q1, IDH3A, GLUD1, RPS4X, HPRT1, SMPD4, CKAP4, FHL1, DNAJB6, ABHD14B, SMARCC2, G6PC3, PLS3, PHGDH, CCT2, SMARCC1, UBE3C, MAP3K20, ZFTRAF1, NRBF2, GAPVD1, FEN1, BLOC1S1, GEMIN2, ANKHD1, PAICS, SRP68, CFLAR, TOP2A, SNRPD2, DOT1L, HADHA, EIF2B1, CASP2, OXCT1, TUBB6, URB2, CARD19, MSRB2, HEATR1, KDM3B, NUP58, FITM2, ANP32E, MACROD1, RNPEP, HSP90AB1, CNN2, C17orf75, PARP1, CARS1, FANCD2, DAP3, SCRN1, SNX3, SAMM50, NAA15, SIRT5, CPSF4, DESI1, SLC25A5, NELFB, NOP58, ALDH3A2, FLII, OTULIN, RAD9A, RPS14, RPL32, PISD, KRT79, NOM1, PDLIM1, OGDH, NONO, RAB21, NME1, IL18, LAMTOR4, PITHD1, KBTBD4, EIF3B, HSPA4, KPNA3, HSD17B10, EIF3L, CRLF3, STIP1, EIF3I, TBC1D4, CSRP2, MAPRE3, SURF6, EIF3M, MED25, BCL10, LANCL1, NFKB2, CBX3, PDIA6, CORO1C, NOB1, TPRKB, HNRNPA3, ADAR, CKAP5, MRPS27, RAB3GAP1, SLC25A13, CHLSN, KPNB1, EEF1G, RAB5A, ARHGEF35, NRBP1, NABP2, SKP1, COG3, CTPS1, LPIN1, DCTPP1, ARL1, EXOSC7, PDCD6, UBXN8, RPS3A, MKI67, GBA1, FKBP4, ZYX, CTBP2, CEBPB, GNAI3, KIF4A, NUBP1, ANKRD40, MSN, RPS15A, VAMP7, ABRACL, HADHB, SDHAF3, RPS12, EPB41L5, CDC42EP1, RAP1GDS1, NOL9, MAP2K3, MCM7, PFKFB2, NUP50, PALM2AKAP2, VPS39, ECHDC1, RPLP0, STK11IP, TAP2, OCIAD1, CHTF18, SUN1, ATF2, FAABTP, NLN, ERH, OTULINL, LRRC57, DCP2, ACOT9, PRPF4, CD2AP, DYNLL1, IDH3B, ACADVL, SCRIB, SETX, NUDT12, GEMIN5, HSPA8, CBR1, LRRC1, YWHAG, ALDOA, AKAP1, RPS6KA1, GTPBP3, PRR12, HNRNPUL2, PEF1, ARF3, PRDX3, CPSF1, C8orf33, BCAT2, RPL24, PRPSAP1, ACOT13, PDSS2, DDX24, MRPS30, GET4, SF3B6, TAP1, PRMT1, HDHD3, NUBP2, SLFN13, CPT1A, UBE2D1, HAT1, CAPZB, QSER1, TCP1, EMC10, CACYBP, PCBP1, MRPL16, MEAK7, DOCK7, ERP44, CCT8, ANXA11, TAF6L, OR52K1, ATXN10, TSPO, HNRNPL, TCF25, EARS2, MCMBP, H3C1, ADK, ID1, YWHAZ, SNRNP40, PAIP2, COPS6, PSMC5, EEF1A1, UQCRC1, DDX49, RAB14, WDR18, RANBP1, GNL3, VIM, ACBD3, NIPAL3, ACLY, ARL6IP6, ACACA, KPNA2, TUBA4A, CNST, IDH1, PTPN1, HEXIM1, TCERG1, NSUN2, TUBA1C, FYTTD1, KAT8, ZMYM2, OGA, EDC4, PES1, SAR1B, SAP30, BHLHE40, TUBB1, KHDRBS1, UQCRH, COMMD6, GTPBP4, RRP12, ATP5F1A, TRMT61A, UBE2Z, APEX1, XPO1, MDH2, GLS, HELLS, ZC3H11A, RARS1, ESD, RCC2, SUCLA2, MED14, GATB, CNOT12, RPS3, GAMT, ADD1, C11orf68, DGLUCY, LAT2, CDK7, ATRIP, MTFR1L, CEBPZ, FGF2, FIRRM, BIN3, PRAME, PDS5A, ERLIN1, RAB43, LRPPRC, NUP133, RTN4, DLGAP4, RPS8, CDK19, RNH1, HDAC6, MMAB, SMC2, KIF14, EIF4A3, CLPB, ASPSCR1, ALG13, NT5DC1, PLEC, EEF1B2, RPS21, COPG1, RRP1, TMEM26, FBXO30, USP5, ME2, SBNO1, CTSB, SP1, MPST, TK1, SRP54, NSD3, IDH2, LYPLAL1, FDFT1, MRPL45, LPP, PSMF1, MRPS12, TSR1, RPL30, HNRNPF, TBCB, NFATC2IP, C8orf82, DARS2, MYO19, BAIAP2L1, SPAG5, RPL17, RAB29, ARMCX2, TARS2, GAPDH, SMCHD1, PPP6C, SBDS, ETFB, SLC25A40, KIF23, UBAP2, TACC3, SRM, EHBP1L1, GTF2B, CHEK2, BRK1, EHD4, PRKDC, PARN, IRF2BP2, CMTM7, CPTP, PSMD13, PSMG4, NIPSNAP1, TRMT112, DDX11, METTL9, AIMP2, POP1, ACAT1, KPNA1, RPL4, ATP6V1G1, COQ8B, BTF3, HSD17B12, GMPPA, FARSB, ZC3HAV1, CEP78, PRPF6, VRK1, DIDO1, ATP2A2, FTSJ3, UBTD1, YRDC, STOML2, ACAA1, VPS18, SEMA4B, GNPAT, UBE2J2, DARS1, SIX3, CAP2, PSMC2, OVCA2, COMMD5, RPL9, KIFBP, USP14, ARF6, ENDOV, MTA3, DYNC2LI1, OGT, DSCC1, MAGEA1, GGA2, PDE12, RPUSD2, BAG5, PPP2R2A, ANAPC15, RBM25, TONSL, WRNIP1, CUL4B, UBE2S, SCFD2, GCDH, ESYT2, COPS7A, AKR1B1, SRPRB, RRS1, NIBAN1, CDK5RAP1, TXNRD1, NR2C2, UTP18, CRTC2, RPL12, CTR9, DDX39A, MAPK11, SQSTM1, SRP72, RTN3, APEX2, CLSPN, MTHFD1L, TXNDC17, ECI2, TNS3, SPC25, RPP30, TRIM25, MCM6, GLRX3, STXBP2, ACSL3, DNAJC16, ITGB1, UMPS, ZNF638, SREK1, ERC1, ETHE1, ARL3, THOC6, MRPL37, DDX17, YWHAB, NDUFAB1, MGMT, MON1B, RCE1, WDR4, GNB2, CLTC, INA, ANLN, CTBP1, RIMOC1, MAD2L1BP, SMS, ICE1, UPP1, GTF3C2, THAP11, PRORP, WDR45B, TUBB3, ARMC6, PRPS1, HK1, LRRC47, PGM3, CDK2, COXFA4, NUP93, KANK2, PCNA, COL25A1, COPB1, PSMD2, PCBP2, IPO5, IPO8, MRPS5, TSLIG2, NR2F1, HNRNPUL1, CPNE3, PAFAH1B2, UBE2M, VDAC1, SPCS2, CLPX, SEC16A, AP3M1, GNA13, CBX5, CCT6A, DENND5B, DSN1, SPAST, PIN1, PSAT1, RPP25, ZNF512, SMARCD1, CCAR2, MRPS6, KIF11, SUGP2, PAXIP1, ALDH7A1, LARP1, COX6B1, TMEM141, PAPSS2, RPS17, RPS2, EIF2B4, MYBBP1A, RPL7L1, FAH, PTGES3, ANXA2, UBLCP1, ITPA, LSM6, RPL10, PRPF40A, NCK1, TXN, RHOC, CAV1, OSBPL8, CRYZ, RPL14, CCT3, CCNYL1, TGIF1, MRPL50, UTP20, MCU, ALDH1A1, RAB32, KNSTRN, MRPS31, TRMT2B, TOP1, CCDC50, NCOR1, VBP1, ILF3, RPL11, NR2F6, TP73, SPART, CCT7, CCDC47, TSEN15, RBBP7, PRMT5, VCF1, SACM1L, UBE2E1, TUBB4A, APOBEC3B, C1QBP, SMARCAD1, NUP188, TTC4, PREB, VGLL4, NME3, VPS29, RFC3, DUSP23, DDX42, PGK1, TIGAR, MRPL10, ORC3, IPO7, SLC25A10, PSMA5, ELOVL5, POLR1G, FAF2, INPPL1, MED21, CNN3, AGPS, TRAPPC1, DDX27, STAMBP, TSPYL5, UBE2G2, RFC4, SNTB2, SNX12, GTF2A2, SCAF11, GPX4, PPAN, MATR3, NOC3L, CCDC136, INCENP, NBR1, PMS1, ATAD3B, INTS8, BRAT1, TXLNG, TNPO1, BZW1, HGH1, ARHGAP1, SCP2, CCN2, PRKAA1, NT5DC2, EIF3J, GSTM3, PPA1, INF2, GCN1, PPIA, STRAP, AARS1, CSRP1, IPO13, BLMH, RELA, EXOSC3, TRIP4, THEM6, MCTS1, CIAO1, XRCC5, MRPL44, GNPNAT1, CCT5, OCLN, PELO, RACK1, SART3, ESYT1, FBL, PELP1, NAA50, HIGD2A, PARP4, SON, DCTD, POLR1E, VDAC3, EPRS1, PDPR, DDX46, SNRPD3, KPNA4, DNAJB14, ACTC1, LDHA, SGTA, ARHGDIA, TBCD, INTS1, BAG2, NR2F2, HNRNPH1, EIF2B3, PPP6R1, ZNF687, HMGCS1, PAPSS1, SOX2, TSLIG3B, ANKRD54, CLASP2, ORC4, GOLGA2, ARMH3, CAPNS1, GNAI2, IRGQ, ACIN1, PAXBP1, PSMC6, MED6, GAR1, BCAS2, HNRNPM, ERO1B, DSTN, TMPO, NEDD1, RAB35, AFF2, BRD8, CYC1, DNM1L, PHB1, HSD17B4, NPM3, TOMM40, CTCF, MSTO1, CDKAL1, MAP4, SFXN1, FASN, OSTC, ATG4B, AFG2A, FADD, DDX50, PITPNB, TBL2, SYMPK, MTRF1, NUP214, SEMA4A, PDCD6IP, RPRD2, ALDH18A1, PGLS, PBK, CNIH1, PTBP1, UCHL1, ZC3H14, MEPCE, PARG, HCCS, UTRN, MBD3, TFCP2, CDK5, TOP2B, VTA1, DDX18, MPV17L2, ITM2B, NUP62, PFAS, GYG1, TAPBP, TXN2, SNAPIN, UBE2L6, TOP3A, CORO1B, TJAP1, ODAD2, EIF3K, ARMCX3, UBXN6, MCM5, RBM15, GSTO1, CAND2, RAB18, ANAPC11, CAPN2, PCF11, CASP7, GSDMD, NUDC, ZCCHC8, RPL38, WDR83OS, ANXA1, NUP205, ACAD9, GET3, RPL23, RAD1, PSMD4, AHCY, HSPD1, ITPRIP, TIPRL, EIF3H, APEH, PSMA1, PPP1R18, ADSL, ZFP36L2, PIP5K1A, PTP4A2, PHF3, DDX39B, CCNH, HCFC1, NOP56, AP2B1, DBN1, CITED2, SURF4, CCNT1, TRAP1, ACOT7, TP53BP1, TUBAL3, DDX5, EXOC1, IBA57, NOP9, DIAPH1, PRDX5, PDCD11, TTC1, CBX1, AQR, DDX54, TBC1D23, CLIC4, SYNE2, POTEF, USP7, DLG5, FRYL, HUS1, CKB, MACF1, PLP2, DPF2, ERRFI1, NCBP1, EPS8L2, PGRMC2, EIF1, PDHA1, ALG2, GART, STK26, IARS2, TARDBP, GID8, CCT4, CAD, ERO1A, LAS1L, CSE1L, KNCN, MVK, SUPT16H, DHX9, METAP2, VARS1, NSF, EEF1A2, BNIP2, DAXX, TLN1, IFT27, ACTN1, HOXC10, RAVER1, RABIF, TXLNA, GSR, GIT1, U2SURP, TELO2, GMPR2, MLH1, CAPN1, REEP5, MRPL47, LYST, VDAC2, SNRNP200, OAT, MED1, LRRC42, RSL1D1, SMNDC1, CDR2, RPS27A, UBE2I, PRP4K, UBA2, NFKB1, RIPK1, DNAH14, CRIM1, MTCH2, ACTR10, MAGEA4, RAB5C, EPB41L2, SHTN1, PLCB3, PHAX, CCM2, QRICH1, PPM1G, SNRPA1, TRIO, GTF3C1, FANCA, NUMB, TUFM, ROCK1, EIF3D, ARF4, GNL3L, UBE2K, TCOF1, RFC2, NAB2, HSP90AA1, FLOT1, LNPEP, FECH, NDUFV2, POLD3, RPP40, DCUN1D4, SRR, ILF2, NSDHL, DECR1, DLGAP5, PLAA, CDK5RAP3, CWF19L1, LRCH4, PCCB, SEC23IP, RPA2, ZNF217, PTCD3, IFI35, TBC1D24, DCTN1, SRRM2, RNASEH2C, SNU13, CIAO2B, MRPL24, RTRAF, CUTA, OTUB1, CYRIB, ATP6V1A, CHMP5, SF3B5, RPL34, AHSA1, GPX1, CPSF6, TSPYL1, ABT1, MYPN, WAC, EIF5B, EZR, SCFD1, CDC40, HDLBP, GTF2I, GPHN, NUFIP2, GLRX5, TPX2, ZFYVE21, LYRM7, MAP2K1, CENPM, MRPS24, YWHAE, UQCRC2, MCM3, GLA, FMNL1, FMR1, ATAD1, DEPDC1, AP2A1, TRMT10C, IRF2BPL, PARK7, TOR1AIP2, ACAT2, NNMT, DNAAF5, CDC23
